Paper: PMC11621083
Gene lists read by software from the paper's tables and supplementary files (Rummagene). Names were converted to human gene symbols, whatever the organism studied; row order is not kept.

Column: Table1.csv--Unnamed_2
Genes (7): C9 C5 C2 C7 C4A C6 C3
